Paper: PMC11220501
Gene lists read by software from the paper's tables and supplementary files (Rummagene). Names were converted to human gene symbols, whatever the organism studied; row order is not kept.

Column: MGG3-12-e2482-s004.xlsx-Supplementary_Table_1-Supplementary_Table_1_795_genes_involved_in_common_hereditary_eye_diseases_on_the_Target_Eye_792_V2_chip
Genes (781): ABCA3 ABCA4 ABCB6 ABCC2 ABCC6 ABHD12 ABHD5 ACBD5 ACD ACO2 ACTA1 ACTA2 ACTB ACTG1 ACVRL1 ADAM9 ADAMTS10 ADAMTS17 ADAMTS18 ADAMTSL4 ADAR ADGRA3 ADGRV1 ADIPOR1 AFG3L2 AGBL5 AGK AGPS AGRN AGXT AHI1 AIPL1 ALDH18A1 ALDH1A3 ALDH3A2 ALMS1 ANAPC1 ANO10 ANO5 ANTXR1 AP3B1 AP4M1 AP5Z1 APC APTX ARL13B ARL2BP ARL3 ARL6 ARMS2 ARSB ARSL ASAH1 ASB10 ASPM ASRGL1 ATF6 ATL1 ATM ATP13A2 ATP1A3 ATP2C1 ATP6V0A2 ATP7A ATP7B ATXN10 ATXN7 AUH B3GALNT2 B3GLCT B4GALNT1 B4GAT1 B9D1 BAP1 BBIP1 BBS1 BBS10 BBS12 BBS2 BBS4 BBS5 BBS7 BBS9 BCOR BEST1 BFSP1 BFSP2 BLM BLOC1S3 BLOC1S6 BMP4 BRAF C19orf12 C1QTNF5 C2 C3 C9 CA4 CABP4 CACNA1F CACNA2D4 CAPN3 CAPN5 CAV1 CAV3 CBS CC2D2A CCM2 CDH23 CDH3 CDHR1 CDK5RAP2 CEP135 CEP152 CEP164 CEP250 CEP290 CEP41 CERKL CFAP410 CFAP418 CFB CFH CFI CFL2 CHAT CHD7 CHM CHMP1A CHMP4B CHN1 CHRDL1 CHRNG CHST6 CIB2 CISD2 CLCN7 CLN3 CLN5 CLN6 CLN8 CLRN1 CNBP CNGA1 CNGA3 CNGB1 CNGB3 CNNM4 CNTN1 COASY COL11A1 COL11A2 COL18A1 COL2A1 COL3A1 COL4A1 COL4A4 COL4A5 COL6A2 COL6A3 COL8A2 COL9A1 COL9A2 COLEC11 COLQ COX10 COX15 COX7B CPAP CPLANE1 CRB1 CREBBP CRPPA CRX CRYAA CRYAB CRYBA1 CRYBA2 CRYBA4 CRYBB1 CRYBB2 CRYBB3 CRYGB CRYGC CRYGD CRYGS CSPP1 CST3 CTC1 CTDP1 CTNNA1 CTSA CTSD CTSF CUBN CX3CR1 CYLD CYP1B1 CYP27A1 CYP2U1 CYP4V2 CYP7B1 DAG1 DBH DCN DDHD2 DDX59 DHCR7 DHDDS DHODH DHX38 DMD DMPK DNA2 DNAJC19 DNAJC5 DNM2 DOK7 DRAM2 DRD5 DTHD1 DTNBP1 DYSF EBP EDARADD EDN3 EDNRB EEF2 EFEMP1 EFEMP2 ELOVL4 ELP1 EMC1 EMD EP300 EPG5 EPHA2 ERCC1 ERCC2 ERCC3 ERCC6 ERCC8 ERLIN2 ESCO2 EXOSC2 EXOSC3 EYS FA2H FAH FAM161A FBLN5 FBN1 FBN2 FGF10 FGFR1 FGFR2 FGFR3 FHL1 FKRP FKTN FLNA FLVCR1 FMR1 FOXC1 FOXE3 FOXL2 FRAS1 FREM1 FREM2 FRMD7 FSCN2 FTL FUCA1 FYCO1 FZD4 GABRB1 GALC GALE GALK1 GALNS GALT GBA1 GBA2 GCM2 GCNT2 GDF2 GDF3 GDF6 GFAP GFER GJA1 GJA3 GJA8 GJB2 GLB1 GM2A GMPPB GNAS GNAT1 GNAT2 GNB3 GNPAT GNPTG GNS GP1BA GPR143 GPR179 GRHPR GRIP1 GRK1 GRM6 GRN GUCA1A GUCA1B GUCY2D GUSB HARS1 HCCS HDAC8 HESX1 HEXA HFE HGD HGSNAT HK1 HMCN1 HMGB3 HMX1 HOGA1 HPD HPS1 HPS3 HPS4 HPS5 HPS6 HSF4 HSPD1 HSPG2 HTRA1 HYAL1 HYCC1 IARS2 IDH3B IDS IDUA IFT140 IFT172 IFT27 IFT38 IGBP1 IKBKG IMPDH1 IMPG1 IMPG2 INPP5E INVS IQCB1 IRF6 ITGA2B ITGA7 ITGB3 ITM2B ITPR1 JAG1 JAM3 KCNC3 KCND3 KCNH2 KCNJ10 KCNJ13 KCNJ2 KCNQ1 KCNV2 KCTD7 KDM6A KERA KIAA1549 KIF11 KIF1A KIF21A KIF5A KIF7 KIFBP KIT KIZ KLHL7 KMT2D KRAS KRT12 KRT3 LAMA1 LAMA2 LAMA3 LAMB2 LAMB3 LAMC2 LARGE1 LCA5 LCAT LIM2 LMNA LMX1B LONP1 LOXL1 LRAT LRIT3 LRMDA LRP5 LRPAP1 LTBP2 LTBP4 LYST LZTFL1 MAB21L2 MAF MAK MAN2B1 MANBA MAP2K1 MAPKAPK3 MAPT MARS2 MC1R MCOLN1 MCPH1 MERTK MFN2 MFRP MFSD8 MID1 MIP MITF MKKS MKS1 MLPH MMACHC MPZ MRE11 MSH2 MSMO1 MSTN MT-ATP6 MT-ND1 MTM1 MTPAP MTRFR MVK MYH11 MYH7 MYLK MYO7A MYOC MYOT NAA10 NAGLU NBAS NDP NEB NEK2 NEU1 NEUROD1 NF2 NFIX NHP2 NHS NIPA1 NIPBL NMNAT1 NOD2 NOP10 NOTCH2 NPC1 NPC2 NPHP1 NPHP3 NPHP4 NR2E3 NR2F1 NRAS NRL NSD1 NTF4 NYX OAT OCA2 OCRL OFD1 OPA1 OPA3 OPN1LW OPN1MW OPN1SW OPTN OR2W3 OSTM1 OTX2 P3H2 PABPN1 PANK2 PAX2 PAX3 PAX6 PCARE PCDH15 PCYT1A PDE6A PDE6B PDE6C PDE6G PDE6H PDK3 PDZD7 PEX1 PEX10 PEX11B PEX12 PEX13 PEX14 PEX16 PEX2 PEX26 PEX5 PEX6 PEX7 PGK1 PHF6 PHOX2A PHYH PIGL PIK3R1 PIKFYVE PITPNM3 PITX2 PITX3 PKP1 PLA2G5 PLA2G6 PLEC PLG PLK4 PLOD1 PNPLA6 POC1B POLG POLG2 POLR1C POMGNT1 POMGNT2 POMK POMT1 POMT2 PORCN PPT1 PRCD PRDM13 PRDM5 PRIMPOL PRKCG PRKG1 PROM1 PRPF3 PRPF31 PRPF4 PRPF6 PRPF8 PRPH2 PRPS1 PRSS56 PRX PTCH1 PTCH2 PTH PTPN11 PXDN PYCR1 RAB18 RAB27A RAB28 RAB3GAP1 RAB3GAP2 RAD21 RAF1 RARB RARS2 RAX RAX2 RB1 RBP3 RBP4 RCBTB1 RD3 RDH11 RDH12 RDH5 RECQL4 REEP1 RGR RGS9 RGS9BP RHO RIMS1 RLBP1 RNASEH1 ROBO3 ROM1 RP1 RP1L1 RP2 RP9 RPE65 RPGR RPGRIP1 RRM2B RS1 RTN2 RTN4IP1 RXYLT1 RYR1 SAG SALL1 SALL4 SCN4A SDCCAG8 SELENON SEMA3E SEMA4A SEPSECS SETX SF3B4 SGCA SGCB SGCD SGCG SHH SHOX SIL1 SIX6 SLC16A12 SLC24A1 SLC24A5 SLC25A4 SLC25A46 SLC26A4 SLC2A10 SLC33A1 SLC45A2 SLC4A11 SLC4A4 SLC7A14 SLITRK6 SMAD3 SMC1A SMOC1 SMPD1 SNAI2 SNRNP200 SNX10 SOD2 SOS1 SOX10 SOX2 SPATA7 SPG11 SPG7 SPINK5 SPP2 SPTBN2 STIL STK11 STRA6 STS SURF1 SYNE1 SYNE2 SYT14 TACO1 TACSTD2 TAT TBC1D20 TBX1 TCAP TCF4 TCIRG1 TCOF1 TCTN1 TCTN2 TCTN3 TDRD7 TEAD1 TERT TFAP2A TFAP2B TGFB2 TGFB3 TGFBI TGFBR1 TGFBR2 TGM6 TIMM8A TIMP3 TINF2 TLR1 TLR2 TLR4 TMEM126A TMEM138 TMEM216 TMEM231 TMEM237 TMEM67 TNFRSF11A TNFSF11 TNNT1 TNXB TOPORS TP63 TPM2 TPM3 TPP1 TREX1 TRIM32 TRIM37 TRNT1 TRPM1 TRPV4 TSC1 TSC2 TSEN2 TSEN34 TSEN54 TSPAN12 TTBK2 TTC21B TTC8 TTLL5 TTN TTPA TTR TUB TUBA8 TUBB3 TUBGCP4 TUBGCP6 TULP1 TWIST1 TYR TYRP1 UBIAD1 UCHL1 UNC119 UROD USH1C USH1G USH2A VAX1 VCAN VHL VIM VRK1 VSX1 VSX2 WASHC5 WDPCP WDR19 WDR36 WFS1 WHRN WRAP53 WRN WWOX XPA XPC ZEB1 ZFYVE26 ZFYVE27 ZNF335 ZNF408 ZNF423 ZNF469 ZNF513 ZNF644

Column: MGG3-12-e2482-s002.docx-1-Gene
Genes (10): COL2A1 COL3A1 COL5A1 FBN2 PLOD1 SKI TGFB2 TGFB3 TGFBR1 TGFBR2

Column: MGG3-12-e2482-s002.docx-2-Gene
Genes (8): FLNA KCNQ1 LTBP2 MED12 MYH11 MYLK NOTCH1 SLC2A10
